Paper: PMC8558340
Source: Rummagene, which extracts columns of genes from supplementary tables. Genes are given as human symbols even where the study used another organism, and not in the table's order.

Column: 41392_2021_773_MOESM2_ESM.xlsx-NGS_report-Gene
Caption: described previously.45,46 The data for the exploratory biomarker study are included as Supplementary data **S1**  Dataset 1
Genes (65): APC, B2M, BRAF, BRCA1, BRCA2, BRINP3, BRIP1, CARD11, CCND1, CCNE1, CDH18, CDK4, CDK6, CDKN1B, CDKN2A, CSMD3, DNMT3A, EGFR, EPHA3, ERBB2, FAT3, FBXW7, FGF19, FGF3, FGF4, FGFR1, FGFR2, GATA3, GRIN2A, H1-2, KEAP1, KRAS, LRP1B, MCL1, MET, MLH1, MRE11, MSH6, MYC, NAV3, NF1, NFE2L2, NOTCH1, NRAS, NTRK3, PAK5, PDGFRA, PIK3CA, PMS2, POLE, PRKDC, PTEN, PTPRD, RAD54L, RB1, RBM10, RET, ROS1, SETD2, SMAD4, SMARCA4, SPTA1, TP53, TRIM58, VEGFB

Column: 41392_2021_773_MOESM1_ESM.docx-1-Genes
Caption: Supplementary Figure **S1**  Supplementary Materials
Genes (18): ATM, BARD1, BRCA1, BRCA2, BRIP1, CDK12, CHEK1, CHEK2, FANCI, FANCL, MLH1, MSH2, MSH6, PALB2, PMS2, PPP2R2A, RAD51B, RAD51C

Column: 41392_2021_773_MOESM1_ESM.docx-1-Genes_1
Caption: Supplementary Figure **S1**  Supplementary Materials
Genes (17): CUL4A, ERCC1, ERCC2, ERCC3, ERCC4, ERCC5, MUTYH, NTHL1, PARP1, PARP2, PARP3, PARP4, POLD1, POLE, RAD51D, RAD54L, RPA1
